Paper: PMC10806268 (part 122 of 167)
Source: Rummagene, which extracts columns of genes from supplementary tables. Genes are given as human symbols even where the study used another organism, and not in the table's order.

Column: mmc5.xlsx-h_all_v2022_1_Hs_symbols-Unnamed_527
Genes (341): ABCA1, ABCB4, ABCC8, ABL1, ABT1, ACER3, ACSM3, ACTG1, ACVR2B, ADTRP, AGO1, AKAP5, AMFR, AP2A1, APOA1, APOBEC3G, AQP3, ARHGEF37, ARID1A, ARRB2, ASB4, ASF1A, ATAD2, ATP2B4, ATP6V1A, ATP6V1B2, B4GALT1, BAD, BAX, BCL2L2, BRD7, BRIP1, C1QBP, C4B, CA2, CACNA1D, CALM2, CAMK2A, CAMK4, CASP6, CASP7, CASS4, CAV2, CC2D1A, CCDC102B, CCDC186, CCNF, CD22, CD63, CDS2, CFAP69, CHMP4A, CHMP6, CLDN22, CLEC9A, CPAP, CPZ, CRACR2A, CRNN, CTSG, CUL4A, CXCL11, CXCL9, DCP1A, DCTN5, DDX60L, DENND4A, DLK2, DOT1L, DPH5, EIF3B, EMC10, ENPP2, EPB41L5, EPHA10, ERO1A, FAM161A, FAM220A, FAR2, FFAR2, FGF4, FIS1, FOXB1, G6PD, GAPDH, GATAD2B, GCC1, GDF3, GFUS, GHRL, GJA1, GMFG, GNAI2, GNAI3, GNB4, GNL3L, GNRH2, GOLGA2, GPR37, GPRC5C, GPRC5D, GREB1L, GREM1, GSN, GUSB, H4C11, HCLS1, HLA-A, HLA-B, HLA-DQA1, HMGB1, HOXB1, HRNR, HSP90AB1, HSPA5, HTR1B, HTR1D, HYCC2, IFI35, IFNA10, IFNA6, IFNL1, IFNL3, IL15, IL27RA, IL7R, IPMK, IRF4, IRF8, ISL1, ITGA4, ITPR2, JAG2, KALRN, KCNE1, KCNN4, KEAP1, KEL, KIF14, KLK3, KMT2C, KMT5B, KRT39, LARP1B, LHCGR, LIF, LIN28B, LIN37, LMO4, LONP1, LRP5, LSM3, MAP10, MAP4K2, MCM2, MDK, MIB1, MICU3, MLST8, MMP15, MNAT1, MPL, MTDH, MTSS2, MUL1, MYH4, MYH9, MYL3, MYO1C, MYOG, NCBP1, NCEH1, NCF1, NDST1, NEDD4, NEDD9, NEFH, NEURL1, NGF, NIPBL, NKIRAS2, NKX2-1, NMBR, NOL11, NOTO, NPR1, NQO2, NRP2, NTF4, NTRK3, NUB1, OR12D3, OR1E1, OR2H1, OR6B1, OR6X1, OR8A1, OXTR, P2RX1, P2RX7, PAFAH1B2, PAK3, PCDH17, PCK1, PDCD4, PDGFRB, PELP1, PF4, PGC, PHC2, PHLDA2, PI4K2A, PKHD1, PLA2G10, PLA2G2A, PLA2G6, PLAUR, PLEK, PLEK2, POFUT3, PON3, POT1, PPP1R42, PPP2CA, PPP3CB, PPP4R3B, PRAMEF15, PRDM12, PRKAA1, PRKCD, PRKCE, PRKCZ, PRKD1, PRR7, PRSS33, PSEN1, PSMB2, PSMC3, PSMD1, PTPRJ, QTRT2, RAB3D, RAB5C, RAC3, RACGAP1, RAN, RASGRP1, RBFOX2, RBM8A, RBPJ, RET, RGPD4, RIPK1, RNF31, ROPN1, RPGR, RPL27A, RPL32, RPL5, RPL6, RPL7L1, RPS27A, RPS6KA2, RYR1, SALL1, SCARA5, SCN2B, SEPTIN4, SERPINB5, SERPINF2, SESN1, SETDB2, SFMBT2, SFRP1, SFRP2, SIGLEC15, SKIL, SLC15A4, SLC25A47, SLC26A4, SLC30A1, SLC47A1, SLIRP, SLIT1, SMARCB1, SMARCD1, SMOC2, SNAP23, SOCS6, SPHK1, SPRING1, SPRTN, SRF, SRPX, SRSF3, ST3GAL1, STARD4, STARD7, STAT5B, STX17, SUFU, SUMF2, SYDE2, TADA2B, TAFA3, TAFAZZIN, TCAF2, TGFB3, TKT, TMEM231, TNN, TNNI3K, TOMM20L, TP53, TPPP3, TPR, TRIM49, TRMT1L, TRPM4, TSC1, TTLL7, TUBA1A, UFSP2, UNC5C, USP17L2, USP8, VAMP2, VDAC1, VNN1, VPS33B, VPS37C, WFDC10B, WNT5A, XPA, YTHDC2, YWHAE, ZDHHC16, ZDHHC22, ZDHHC7, ZNF311, ZNF703

Column: mmc5.xlsx-h_all_v2022_1_Hs_symbols-Unnamed_528
Genes (336): AATF, ACHE, ACVR1, ADAM21, ADAM9, ADIPOQ, AGBL5, AGO4, AKIRIN2, ALKAL2, AMPH, ANAPC13, ANAPC2, ANK2, ANKRD1, ANKRD49, ANTXR1, APOA1, APOD, AQP11, AQP12A, AQP4, ARF1, ARFGAP3, ARID1B, ARSK, ASB2, ATG2B, ATP4A, ATP5IF1, ATP6V0C, ATP6V1B1, ATP7A, AVP, B3GNT9, BAP1, BCHE, BCL10, BCL2L1, BCOR, BFSP1, BICC1, BMP7, BOC, BOD1L1, BRSK2, BTG4, BTRC, CA9, CACNA1C, CACNA1E, CALY, CAMK2A, CAMK2N1, CAV3, CBLL1, CCL19, CD1D, CD36, CD40LG, CD47, CD68, CD83, CDC25B, CFAP69, CISD1, CISD3, CKAP2, CLPSL2, CNTN5, COA6, CORO1B, CTSH, CUL3, CXCL8, DAGLA, DAPL1, DDX25, DHX33, DRC9, DTNBP1, EIF3C, ETFBKMT, EVX2, EXOC3, EXOG, FANCM, FAS, FEM1A, FGF5, FLG2, FOSL2, FZD3, GEMIN5, GHRL, GINS2, GJA1, GJA3, GNAI3, GNAL, GOLGA2, GOLGA4, GOLT1B, GP2, GPAM, GPER1, GPLD1, GPR84, GRB2, GSTP1, GXYLT2, H4C15, H4C3, HCRT, HLA-DMA, HLA-DPA1, HLA-DQA2, HMCN1, HMGB2, HOXB2, HSPA8, HTR1D, HTR2A, IFNA7, IFNL1, IL15RA, IMMP2L, INTS7, IRF2, ISG20L2, ISL1, ITGB3, ITPR3, JADE1, JAK2, JUN, KCNQ1, KIF18A, KIF5B, KLHL5, KLK3, KMT5B, KPNA2, LAX1, LEMD3, LIG1, LIMS1, LIN7A, LOXL4, LPCAT1, LSM1, MAPKAPK5, MARCHF1, MCM3, MECP2, MEGF11, MESP1, MICU3, MKKS, MKX, MLNR, MMP16, MND1, MPDU1, MPI, MPO, MRPL48, MRS2, MSTN, MTG1, MTMR2, MYH6, MYLIP, MYLK, MYO1E, MYO5A, NCOR2, NDEL1, NDFIP2, NDN, NDRG4, NEDD9, NEFL, NFE2L2, NFKBID, NFKBIZ, NGFR, NKAIN3, NKX2-1, NLRP2B, NONO, NOS2, NOX1, NPR2, NR1D1, NR2E1, NR5A1, NRP1, NTRK1, NUBP1, OAS1, OAT, OAZ3, OGDHL, OPN1LW, OPN1SW, OR1E2, OR1L3, OR2A5, OR2J2, OR6C1, OR6M1, OSM, P2RX2, P2RX7, PACC1, PAFAH1B1, PARP10, PAXX, PCBD2, PDCD4, PDPK1, PF4V1, PHB1, PLA2G5, PLA2G6, PLD1, PML, POLR3D, PPP3CC, PRCP, PRKAA2, PRKACG, PRKCD, PRKCE, PRKCZ, PRKDC, PSMB3, PSMB4, PTPRK, RAB20, RABGGTA, RABL3, RAC1, RAD1, RANBP1, RB1CC1, RCC2, RET, RGS4, RHBDF2, RIN1, RPL11, RPL28, RPL7, RPS6KA3, RPS9, RTEL1, RYR2, SCARA5, SCN3A, SDCBP, SDHA, SELENOS, SEMA3F, SERPINE2, SFRP1, SH3KBP1, SHANK3, SIPA1, SLA2, SLAMF1, SLC24A5, SLC25A5, SLC30A2, SLC4A8, SLFN11, SLIT2, SLN, SLX4, SMAD6, SMARCC1, SMARCD2, SMURF1, SNCB, SNX12, SOX17, SPTBN4, SPX, SRBD1, SRC, STAU1, STAU2, STK4, STMN1, STRADA, STRADB, SURF1, TACSTD2, TBX2, TCTN1, TENT4B, TGFB1, TGFBR1, TMCO1, TMEM11, TMEM38B, TMPRSS2, TNC, TPBG, TRIP11, TRPC5, TSC2, TTLL10, TUBA1C, TUBA8, TXK, UBASH3B, UBE2T, UBQLN3, UBXN7, UHRF1, ULK3, WDR35, WDR62, WNT4, XCL1, XDH, XRCC4, YRDC, YY2, ZBP1, ZC3H12A, ZCCHC13, ZFP69, ZNF580

Column: mmc5.xlsx-h_all_v2022_1_Hs_symbols-Unnamed_529
Genes (337): ABHD6, ABL2, ACTB, ACTN3, ACTR8, AJUBA, ANAPC4, ANKRD1, ANO1, ANXA3, AP3D1, APOA2, AQP1, AQP5, ARCN1, ARFGEF3, ARG1, ARHGAP4, ARL1, ARNT, ATG16L1, ATG5, ATOH8, ATP4B, ATP6V1C1, ATP7B, BARD1, BMPR1A, BRIP1, C1GALT1C1L, C3, CACNA1D, CALM3, CARD10, CARTPT, CASP7, CASP8, CASP9, CATSPERZ, CCDC66, CCNG1, CD27, CD84, CDC14B, CDC25C, CDC42EP5, CDC45, CDH23, CDH26, CDKL5, CEACAM1, CEACAM6, CELSR1, CEP192, CER1, CHMP4C, CHPT1, COX18, CPAP, CPSF4L, CRB2, CTSK, CTSL, CUL2, CUL4B, CUL5, CX3CL1, DDRGK1, DOCK5, DRC7, DYNC2H1, EEF2K, EIF2AK4, EIF3D, ELP3, ENPP2, ENPP6, ETNK1, EXO1, EXOC3L1, FADD, FAM209B, FAR1, FFAR1, FGF6, FOXR1, FZD2, FZD4, GABBR2, GBA1, GCLC, GDI1, GJA4, GNAL, GNAO1, GOLGA3, GOLGA8G, GPER1, GPR174, GPR31, GPR39, GPRC5B, GPS1, GPS2, GRB2, GRM5, GSK3A, H4C14, H4C8, HDAC1, HESX1, HIF3A, HLA-DMB, HLA-DPA1, HLA-DPB1, HLA-DQB1, HMGB3, HORMAD1, HOXB3, HR, HSPA9, HTR1A, HTR1E, HTR2B, HYAL1, IBTK, ID1, IFNA8, IFNL1, IFNL2, IFT74, IFT80, IGBP1, IHH, IKBKB, IL17A, IL20RB, INKA2, INPP5K, IRAK4, ITGA5, ITPR2, JAK3, JUNB, KCNF1, KCNQ2, KDM2B, KLHL25, KRAS, KRT81, KSR1, LAMTOR4, LBH, LBP, LEF1, LIME1, LIMK2, LTBP4, LUZP1, MAD2L1, MAP2K2, MAPK1, MCFD2, MCM4, MCM9, MCOLN3, MEF2A, MINK1, MKKS, MME, MOB1B, MOV10L1, MRE11, MRI1, MRPL46, MRPS23, MSTN, MYH7, MYO6, MYOC, NAA60, NBEA, NBN, NCF1, NCOA4, NDE1, NEDD9, NEFL, NEK3, NETO2, NFKB1, NHERF1, NKD1, NOL9, NOLC1, NOS2, NPAS1, NPC1, NSL1, NT5E, NTRK2, OAS2, ODC1, OOEP, OR10G4, OR1L1, OR2H1, OR4A5, OR6C75, P2RY6, PAF1, PAFAH1B1, PAK6, PALM, PAQR5, PARP1, PDLIM1, PDZK1, PEX1, PFKP, PHB1, PHEX, PINK1, PKD1, PLA2G3, PLAG1, PLG, PODXL, PPM1A, PPP2R1A, PPP3R1, PRAM1, PRCP, PRIM2, PRKACA, PRKAR1B, PRKD1, PRKN, PRLR, PSMB4, PSMD12, PTBP2, PTPN1, PTPN2, PTPRM, PYDC1, QTRT1, RAB11FIP3, RAB2B, RABGGTB, RAC2, RACGAP1, RAP1A, RASA1, RBMS3, RCHY1, RCVRN, RFX2, RGCC, RHOF, RMDN1, RNF123, RNPEP, RPH3AL, RPL29, RPL7A, RPS3, RPS6KA6, RPS6KB1, RPTOR, RTN4R, RTP3, RYR3, SAG, SAMHD1, SBDS, SCARA5, SCN4A, SDHB, SERPINB9, SFN, SFRP2, SFTPD, SLC25A21, SLC25A22, SLC25A3, SLC30A1, SLC30A10, SLC30A3, SLC35B4, SLC37A4, SMAD7, SMARCD3, SNCA, SPCS1, ST8SIA2, STK10, SUFU, TAF5L, TAFA3, TBK1, TBX10, TBX5, TDRD12, TGFBR2, THRAP3, THY1, TMEM102, TMSB4X, TNR, TRH, TRIM14, TRIM54, TRPC1, TRPV6, TSC1, TSEN34, TSG101, TUBAL3, TYMS, UBASH3B, UBXN7, UHRF1, UIMC1, UNC5A, UQCRQ, USO1, WBP2, WWC2, XBP1, XCR1, XKR8, YES1, YWHAB, ZC3H14, ZDHHC13, ZFYVE1

Column: mmc5.xlsx-h_all_v2022_1_Hs_symbols-Unnamed_530
Genes (330): ACP5, ACSL6, ACTB, ACVRL1, ADIPOQ, ALKAL1, AMBP, AMBRA1, ANK3, AQP6, ARHGAP17, ARHGEF10, ARL2BP, ASGR1, ATM, ATP11C, ATP6V1B2, ATP6V1E1, AVPR1A, BAX, BBS1, BCL9L, BMAL1, BMP5, BNIP2, BNIP3, BTC, BYSL, C4B, CAB39, CACNA1F, CACNA1H, CACNA2D1, CAMK2A, CARS1, CAVIN1, CCNB2, CCNG2, CD28, CD40, CD70, CDC20, CDC27, CDC42BPG, CDK5R1, CEP126, CERS2, CGA, CLIP3, CNOT6, COQ5, COQ9, CTSL, CUL1, CXCL12, DALRD3, DDR1, DDX25, DGKZ, DLL1, DNAH7, DNAJC30, DPP7, DUSP22, DYNC1LI1, EIF3H, ELP4, EOMES, EPHA6, FAM3B, FBN3, FBXL12, FEM1A, FEM1C, FEZF2, FFAR1, FFAR4, FGF22, FGF7, FHOD3, FIZ1, FOXA1, FZD3, G6PD, GALNT8, GDI2, GFRA1, GNAO1, GNAS, GPLD1, GPR3, GPS2, GRIA1, GRK2, GRSF1, GSDMB, GSK3A, GSK3B, GTF3C4, H2AZ1, H4C2, HCN2, HDAC2, HLA-DOA, HLA-DQB2, HLA-DRA, HOXB4, HSBP1L1, HSPB1, HTR1B, HTR1F, HTR2C, HTT, ICAM1, ID2, IFNA10, IFNL3, IGF1, IKBKB, IL10, IL18, IL1A, INPP5J, INTS7, IQCB1, IQGAP1, ITGB2, JAK1, JHY, JUN, JUND, KAT2B, KCNG1, KCNH6, KCNMB4, KCNQ3, KCNV1, KDM3A, KIAA0319L, KIF2B, KIF4B, KLHL25, KRT82, LAPTM4A, LCP1, LDLR, LEF1, LIN28A, LLGL2, LSM7, LTN1, MADD, MAPK3, MAPK7, MCM5, MCTP1, MEF2C, METTL18, MFSD2A, MINDY2, MKKS, MRPS33, MTMR14, MVB12A, MYH8, MYO7A, MZB1, NBL1, NCF2, NDFIP2, NEDD8, NEO1, NETO1, NF1, NFKBIA, NGF, NKD2, NLN, NLRC5, NPAS2, NPAS4, NPLOC4, NRARP, NSG1, NSUN2, NTHL1, NTRK3, NUDT8, NYNRIN, OAS1, OAS3, OGDH, OPRK1, OR10G7, OR13C9, OR1G1, OR1L3, OR6C76, ORMDL2, P2RY10, PAFAH1B2, PAK1, PAM, PAPPA2, PARG, PARN, PARVG, PBK, PDCD1LG2, PECAM1, PELI2, PEX13, PHB1, PIGR, PIK3CA, PIK3R3, PLA2G3, PLAG1, PLEC, PMPCB, POM121C, PPP1R14A, PPP1R1B, PPP3R2, PRKAA1, PRKCB, PRKCI, PRNP, PRPH2, PSMD10, PTGER4, PTPN2, PTPN6, RAC3, RAD51, RAP1B, RB1, RFT1, RGS10, RHOA, RIN3, RNF125, RPL31, RPL8, RPS6KA1, RPS6KB2, RTEL1, S100A8, SAMHD1, SBDS, SCN4B, SCNN1A, SDC1, SDHC, SEC62, SEL1L, SEMA5A, SEMA6D, SERPINE1, SERPINE2, SERPINF2, SFRP4, SFTPA1, SGCD, SIX4, SLC11A2, SLC1A3, SLC25A14, SLC30A4, SLC39A9, SLIT1, SLIT2, SMAD3, SMARCC2, SMARCE1, SMIM20, SNX5, SOD1, SPIRE2, SPTAN1, SRSF4, SSC5D, STAT3, STRN, STXBP5L, SUFU, SUMF1, SUPV3L1, SYT2, TAF7L, TAS1R3, TAS2R41, TBC1D3F, TBX3, TCHP, TFPT, TMEM33, TMPRSS13, TNFAIP6, TNRC6A, TOP2B, TP53INP2, TRAPPC5, TRMT61B, TRPC3, TSC1, TSLIG3A, TTN, TUBB4B, TULP1, TYMS, UBE3A, USP44, USP50, USP9Y, VAMP4, VPS35, WIPI1, WNK2, WNT3A, WNT4, WRAP53, XRCC6, YIPF7, YWHAE, ZAP70, ZCCHC4, ZNF740, ZRANB3, ZWILCH

Column: mmc5.xlsx-h_all_v2022_1_Hs_symbols-Unnamed_531
Genes (337): A1CF, ABCC8, ACLY, ACO2, ACP6, ACSS1, AGO2, AKIRIN2, ALDH8A1, ALKBH5, ANG, ANKK1, APOBEC1, APOE, AQP7, ARAF, AREG, ARHGAP12, ARHGAP32, ARHGAP6, ARHGEF7, ARL8B, ARMC5, ARTN, ATAD3A, ATP6V0A1, ATP6V0C, ATP7A, ATP8B1, ATRN, B2M, BBS2, BEX4, BMPR2, BORA, BRK1, BST2, C1RL, C4BPA, C5AR1, CACNA1S, CACNB2, CACTIN, CASP8, CASP9, CCNH, CD28, CD44, CD80, CDC42, CDK5RAP1, CEP135, CEP55, CFC1, CFLAR, CH25H, CHRM2, CITED1, CLEC7A, CRPPA, CRTAM, CTSO, CUL4A, CYP4V2, DAD1, DARS2, DDR2, DDX21, DDX59, DEFB103B, DENND6A, DGKE, DISC1, DIXDC1, DNAI1, DPH3, DRG1, DROSHA, DST, EEF2K, EHF, EIF4G3, ELOVL6, EPHA5, FABP7, FBH1, FFAR3, FGF23, FGF8, FOXA2, FOXD4L4, GAA, GADD45GIP1, GARNL3, GDNF, GHITM, GHRL, GJA5, GJB7, GLI1, GLI2, GNAQ, GNAZ, GPER1, GPM6B, GPR35, GPR4, GRB10, GRIA2, GRWD1, GSK3A, GSK3B, GTF2F2, H4C12, H4C5, HAND1, HDGF, HLA-DOB, HLA-DRA, HLA-DRB1, HOXB5, HS6ST3, HSPA4L, HSPG2, HTR1D, HTR2A, HUS1, ID3, IFFO1, IFNA13, IFNA2, IFNL1, IL10RB, IL1A, IL1B, IL7R, ILDR1, ILK, ING4, INPP5K, ITM2C, JAK2, JUNB, KCNIP2, KCNS1, KCTD21, KIF17, KRT83, LBR, LEP, LLGL1, LMO2, LRP12, LTF, LUM, MAGEF1, MAP2K5, MAPK3, MARCHF5, MAS1, MAVS, MCM6, MIEN1, MMP16, MYDGF, MYEF2, MYO15A, NAA11, NAB1, NAGA, NARS2, NCAPG2, NCK1, NCOA3, NDST2, NDUFAF8, NEXN, NFATC4, NFKBIL1, NKX3-1, NLGN3, NLRP2, NOMO2, NPEPPS, NPM1, NPSR1, NR4A3, NTRK1, NTSR1, OAS2, OR13D1, OR1A1, OR1J2, OR1L1, OR2A12, OR51E2, OR6C70, OSBP, OXCT2, PABPC1, PAFAH1B3, PAK1, PAN2, PAPPA, PATZ1, PAX8, PDPK1, PECR, PEDS1, PELI2, PEX14, PEX2, PEX26, PGAP4, PGLYRP1, PHAX, PHB1, PIGA, PIK3CA, PIK3CG, PIM1, PIN1, PIR, PIWIL1, PKIA, PLXNA1, PNPLA8, POM121L12, PPM1F, PPP1R10, PPT1, PRDM1, PRDM11, PRIM1, PROK1, PROX2, PSMB5, PTPN11, PTPN3, RAB7A, RAB8A, RABGEF1, RAD9A, RALA, RANBP2, RAPSN, RBBP8, REG3A, RERG, RGR, RHOJ, RNASE10, RNF6, ROCK1, RPL32, RPL9, RPS26, RPS27A, RPS6KA2, RXFP4, RYK, RYR1, S100A9, SCN5A, SCUBE1, SDHD, SEMA3E, SENP6, SEPTIN11, SEPTIN5, SERPINA2, SETD4, SFRP5, SHARPIN, SHB, SHISA7, SIN3A, SLC11A1, SLC25A31, SLC27A2, SLC6A20, SMAD4, SMARCD1, SMURF1, SNAI1, SNAP29, SORL1, SPA17, SPI1, SPIN2A, SRGAP2C, SRSF5, STX11, STX18, STX7, SUSD4, SYNDIG1, SYNJ1, TACSTD2, TAOK1, TAOK2, TBC1D25, THADA, TIE1, TKFC, TMEM150C, TMEM38B, TMEM63B, TNF, TNFSF11, TNMD, TNR, TPBG, TRARG1, TRIB2, TRIM46, TRIM67, TRPC4, TSLIG3B, UBE2T, UCHL1, USP44, USP45, VCL, VPS33A, VPS4B, WDR81, WEE2, WHR1, WLS, XPO5, YWHAG, ZDHHC7, ZFAND3, ZFAND5, ZNF516, ZNF710

Column: mmc5.xlsx-h_all_v2022_1_Hs_symbols-Unnamed_532
Genes (336): ABHD17A, ACAP1, ACBD3, ACKR3, ADCY5, ADGRF1, AKAP8L, AKIRIN2, ALDH5A1, ANAPC10, ANAPC15, ANK1, ANK2, AP1G1, AP3B1, APPL2, AQP11, AQP7, ARRB2, ASCC2, ASCL1, ASGR2, ATP2A1, ATP5MGL, ATP6V1C1, ATP7A, AVPR1A, BAG4, BIN3, BMAL2, BMP7, BOK, BRSK2, CACNA2D1, CAMK2B, CAMK2D, CASP10, CCNB1, CD244, CD86, CDH23, CENPQ, CHP2, CHST1, CLDN18, CNIH2, COL25A1, CSRP3, CTSS, CXCR4, DDR1, DGAT2, DGKD, DNAJC3, DOHH, DOK7, DPH7, DROSHA, DUOXA1, DYRK3, ECSCR, EIF2AK3, EIF2S3B, EPCAM, ERBIN, ERMN, ETNK2, EXOSC1, EXOSC3, FABP5, FFAR1, FFAR2, FGF19, FGF9, FIGNL1, FNIP2, FOXB1, GBGT1, GDPGP1, GFER, GFRA2, GHRL, GLI3, GLRA3, GLS2, GNAS, GNB1, GNPAT, GPAM, GPR17, GPR4, GRIA3, GRK5, GSK3B, GSN, GSTZ1, H2BC14, H4C13, HCN2, HELB, HEMK2, HID1, HLA-DPA1, HLA-DRB1, HLA-E, HNRNPU, HOMER3, HOXB6, HTR1E, HTR2A, HTR2B, ID4, IFNA14, IFNE, IGF1R, IL12A, IL1B, IL1R1, ILDR2, ING1, INSR, ITGA8, ITGB3, JAK3, JPH2, JUND, KCNH1, KCNIP1, KCNS2, KDM5D, KLK13, KLK2, KMT2D, L3MBTL2, LAMP3, LAMTOR3, LBX2, LCE5A, LCOR, LDHB, LGALS9, LMNA, LMO4, LRRC8A, LRRFIP1, LSM1, LTK, MAEL, MAJIN, MAP9, MAPK12, MAPK8, MARCHF11, MCM7, MCM8, MCU, MEF2C, MRPS18A, MSH2, MYDGF, MYO18A, NAB2, NAGK, NAGLU, NANOG, NANOS2, NDUFA12, NDUFC2, NENF, NEXMIF, NFE2L2, NFIB, NIN, NINJ1, NNMT, NPTN, NTRK2, NTSR1, NUCLEOLIN, OAS3, OCRL, OFD1, OLA1, OR1D5, OR1J2, OR3A2, OR3A3, OR4N2, OR8B3, OSBP, OTC, OTUD4, OVOL2, PACSIN1, PAK3, PAM, PAX2, PDE4DIP, PDGFC, PELI1, PEX5, PFN1, PGK2, PIK3CA, PIK3CD, PKD1, PKIA, PKP1, PLA2G2F, PLAA, PLAT, PLCE1, PLG, PLK1, PLP2, PLXNA2, PMFBP1, PNPLA1, PNPT1, POT1, PRKAA2, PRKAR2B, PRKN, PRMT7, PRPH, PTGES2, PTPN4, PUS3, PYDC1, RAB1B, RAB3D, RAD23A, RALB, RANGAP1, RARA, RBL1, RBM25, RBPJ, RBX1, REC8, RECQL5, REM1, REP15, RGCC, RHO, RHOC, ROBO1, RORA, RPL10, RPL34, RPL37A, RPS6KA3, S100A10, SASH3, SCD5, SCN7A, SCX, SELENOT, SELL, SEMA4A, SEPTIN4, SHC1, SIRPG, SLA2, SLC25A41, SLC25A44, SLC25A46, SLC2A4, SLC8B1, SMARCD2, SNAI2, SNIP1, SNRPG, SNX3, SOD1, SOHLH2, SOX8, SPARC, SPDYE8, SPHK1, SPI1, SPIN2B, SQSTM1, SRC, SRP14, SRSF6, STK39, SYN1, TAP1, TBCK, TCAF2, TCF7L2, THAP1, TLR7, TLR9, TM7SF3, TMEM107, TMEM179B, TMEM38A, TMEM86B, TMOD4, TNFAIP6, TNFRSF11B, TNFRSF21, TNFSF18, TNKS2, TNRC6C, TP53, TPBG, TRAF4, TRIM49B, TRIO, TRPC5, TRPM4, TRPV6, TSC2, TTC19, UBE3A, UBQLN2, UCN, UGCG, USP44, VAC14, VEGFA, VPS35, WDR41, WDR48, YIPF6, YWHAH, ZMYND8, ZNF385A, ZNF547, ZNF699, ZNF703, ZP4, ZPR1

Column: mmc5.xlsx-h_all_v2022_1_Hs_symbols-Unnamed_533
Genes (339): ABHD1, ACSS1, ACTA2, ADCY10, AHCTF1, ALKBH1, ANG, ANK1, ANK2, ANK3, ANKRD33, AQP3, AQP9, ARHGAP18, ARID1A, ARRB1, ARV1, ASIC4, ATP6V1E1, ATP6V1F, ATR, AXL, BAG3, BBS4, BIN1, BMP2K, BOD1L1, BRIP1, C3AR1, C4BPB, CACNB1, CALR, CALY, CAMK2D, CANX, CAPN2, CARD11, CASQ2, CATSPER4, CCL2, CD320, CD74, CDK4, CGGBP1, CHD6, CHMP2B, CHRNA10, CNOT8, CNTN2, CNTN6, COPG1, CPNE3, CROCC, CTSV, CXCR3, CYFIP2, CYP4F2, CYSLTR1, DCAF15, DCTN5, DDX4, DEFB107B, DHH, EIF2B5, ERAP1, FA2H, FFAR3, FGFBP1, FNIP2, FOXK2, FUBP3, FZD5, GALNT8, GBF1, GBP1, GFAP, GFPT1, GFRA3, GHSR, GIT1, GJA8, GLP1R, GLRX5, GNAZ, GNRH1, GOLPH3L, GPR137C, GPR18, GPR84, GPS2, GPX1, GPX8, GREM2, GRIA4, GRK1, GSS, H2BC8, H4C7, HAND2, HERC4, HIPK2, HLA-DPB1, HLA-DRB3, HLA-F, HOMER2, HOXB7, HTR1F, HTR2B, HTR2C, ID2, IFNA16, IFNG, IL12B, IL1RAP, IL2, IL27RA, ING2, ITK, JAM3, JUN, KARS1, KCNE2, KCNIP3, KLHL22, KLHL24, KRT84, LETM1, LGR5, LIF, LMAN1, LURAP1, LYN, LYPD3, MAK, MAP2K1, MAP3K4, MAPK1, MAPK9, MAPKAPK3, MBD3, MCOLN1, MCOLN3, MED30, MEN1, METTL3, METTL8, MIS12, MMP2, MOG, MRPS10, MSX1, MT1A, MT3, MYO5C, NAGLU, NCK2, NDN, NDUFA1, NEK2, NEUROG3, NGF, NKD1, NKG7, NODAL, NOX1, NPFFR1, NPNT, NPR3, NR4A2, NRG1, NTNG2, NUDT12, NUFIP1, NUSAP1, OCA2, OGDH, OR1C1, OR4K2, OR6A2, OR8A1, OTC, OXCT1, P2RX1, PACSIN3, PAEP, PAN3, PAX6, PCDH18, PDGFD, PDZD7, PECAM1, PFN2, PIGW, PIN1, PINLYP, PIP4P1, PKD2, PKIB, PLA2G1B, PLA2G4F, PLCG2, PLK1, PLRG1, PLS1, PLSCR1, PLXNA4, PLXNB1, PMCH, PNMA3, POLR2D, PPP3CA, PREPL, PRKACA, PRLHR, PRMT6, PRNP, PRODH, PSMB6, PSTPIP1, PTPN1, PTPN6, PTPRA, PYCARD, RAB11FIP1, RAB11FIP4, RAB1B, RAD51, RAF1, RAN, RASGRF1, RBBP4, RBKS, RBL2, RBM22, RBPMS2, RDH8, RHBDF1, RIF1, ROBO2, ROBO3, RORB, RPE65, RPL11, RPL12, RPL35A, RPS7, SACK1H, SAXO6, SCN1A, SCN8A, SCNN1A, SEC61A2, SEMA3E, SEMG1, SEPTIN2, SERPINA5, SGSM3, SHB, SHH, SHISA2, SHISA5, SHISA6, SHROOM4, SIX4, SLAIN2, SLC25A42, SLC26A5, SLC44A4, SLC45A3, SLC5A1, SLIT1, SMARCA2, SMARCD3, SMPD3, SOCS1, SOD2, SOX9, SPDL1, SPDYE1, SPEF2, SPG11, SPN, SPOCK1, SRSF7, SYF2, TARBP2, TBC1D10C, TEX19, TGFBRAP1, THOC5, TIMM29, TLX2, TLX3, TM4SF5, TMEM120A, TMEM225, TMEM38A, TMOD3, TNFRSF1A, TNFSF15, TNFSF8, TNIP2, TNMD, TRAF6, TREM2, TRIM21, TRPC5, TRPC6, TRPM8, TRUB2, TTBK1, TTC12, TTF2, TXN, UBN1, UBQLN1, UBXN1, UCHL1, UGDH, USH2A, USP25, USP42, VAPB, VENTX, VIL1, WASF1, WNT5B, XCR1, YBX3, YWHAZ, ZBTB20, ZC3H12A, ZEB1, ZFYVE16, ZIK1, ZIM2, ZMIZ1, ZNF829, ZRANB1

Column: mmc5.xlsx-h_all_v2022_1_Hs_symbols-Unnamed_534
Genes (335): ABCA1, ABI3, ABLIM2, AKR7A2, AMHR2, ANG, ANK2, ANLN, AP3B1, AP3D1, APOD, ARL2, ARL8B, ATF4, ATP5IF1, ATXN1L, AXIN2, BABAM2, BAD, BAIAP2L1, BAK1, BCHE, BHLHE40, BMPR2, CACNB2, CAMK2G, CARD10, CASR, CAV1, CCDC146, CCDC88A, CCL3, CCND1, CD200, CD28, CD47, CD79A, CEP89, CFAP157, CHTF8, CITED2, CLEC1B, CNNM2, COP1, CPNE3, CPPED1, CRACD, CRPPA, CTNNB1, CTSW, CYP26B1, DCSTAMP, DEFB104B, DENND4C, DIMT1, DMAC1, DNAJC27, DNM3, DPY19L2, DUSP22, ENY2, EP400, ERRFI1, EXOSC10, EZR, FCHSD1, FEZ1, FGFBP2, FN3K, FOXP1, FOXP3, GBP2, GDPD1, GFI1, GGT1, GIP, GK5, GLRA1, GNB1, GNRHR, GPR65, GPX1, GRB10, GRIA1, GRID2, GRN, GTF3C1, H3C8, H4C14, HDAC1, HEY2, HIF1A, HLA-DQA1, HLA-DRB4, HLA-G, HOXA2, HOXB8, HSD17B8, HTR2A, HTR3A, HTRA2, HYCC1, ID3, IFNA17, IFNL1, IFT54, IGFBP1, IL12RB1, IL2, IL27RA, IL2RA, INCENP, INHBA, INPP5D, IP6K1, IPO9, IQGAP1, IRS1, IRX3, ITLN1, JUP, KCNH2, KCNS3, KCNV1, KIF9, KLC2, KLF15, KMT5C, LDB1, LGALS12, LGALS3, LGR5, LHX8, LIMS1, LMNA, LOXL3, LSM1, LY6D, LZTS2, MAP1A, MAP2K2, MAP2K5, MAP3K5, MAP6D1, MAPK3, MAPK8IP1, MBD3, MCCC2, METRNL, METTL3, MFAP1, MINDY4, MSH6, MSX2, MT-ATP6, MT1B, MTMR7, MTSS1, NAT10, NAV2, NDUFA13, NDUFA2, NEDD4, NEU1, NEUROG1, NEXN, NGDN, NGFR, NME5, NMT1, NOP53, NOS1, NOX1, NPRL3, NRF1, NRG1, OCRL, OGG1, OGT, OR1E1, OR2F2, OR4Q2, OR6C1, OSGIN1, OXT, P2RX7, P2RY6, P2RY8, PABPC1, PABPN1, PACSIN3, PAK5, PALM, PALS1, PBX1, PCCA, PCSK9, PDE5A, PDGFD, PER1, PFKFB1, PFKFB2, PHAF1, PIK3CA, PIK3CG, PKD1, PLA2G1B, PLA2G4A, PLAA, PLXNB3, PMAIP1, PML, PNISR, PPP3CB, PRKCD, PRKCG, PRKCSH, PRKN, PROS1, PRP4K, PTEN, PTF1A, PTH2R, PTPN7, PTPRC, QARS1, RAB11A, RAB4B, RAB7A, RAP1A, RARA, RASGRF2, RB1, RBBP5, RBFA, RBM10, RBM15, RBM4, RIF1, RNF207, ROBO4, ROCK1, ROM1, RORC, RPL12, RPL36AL, RPLP0, RPS3A, RTTN, S100A8, SAA1, SAMHD1, SART1, SCN1B, SCN9A, SCNN1B, SERP2, SERPINA3, SERPINE1, SERPINF1, SFRP4, SFSWAP, SHH, SIAH3, SLC25A23, SLC2A4, SLC30A10, SLC38A2, SLC5A3, SLC9A4, SLF1, SMAD1, SMARCA4, SMARCE1, SNX10, SOX14, SOX17, SOX4, SPATA6, SPDYE6, SPINT4, SPOCK1, SPTA1, SRC, SSBP3, ST3GAL1, STAM, STAT1, STT3A, SUPT3H, SYN3, TBC1D10C, TBC1D5, TBCD, TBK1, TBX1, TBX4, TCF12, TEDC1, TENT5A, TF, THEM5, TICRR, TLR8, TLR9, TMEM119, TMEM14A, TMOD2, TMX4, TPBG, TRAF3IP3, TRIM44, TRIO, TRIP13, TRIP6, TRMT2A, TRPC4AP, TRPM2, TRPT1, TSG101, TSN, UBE2C, UCN, UGT8, VAPA, VCP, VIM, VPS13D, WLS, YIPF6, YWHAB, ZBTB16, ZNF568, ZNF776, ZSCAN2

Column: mmc5.xlsx-h_all_v2022_1_Hs_symbols-Unnamed_535
Genes (337): ABT1, ACOT1, ACP5, ACTL6A, ACTN4, ADAMTS4, ADIPOR2, AKAP8L, ANAPC2, ANG, ANGPT1, ANK3, APOE, APPL2, ARHGAP1, ARHGAP29, ARL3, ASCL1, ASPM, ATG5, ATP6V0B, BAIAP2L1, BAX, BBC3, BCL2, BMI1, BOC, BOK, BPIFB3, BRD7, BRD9, C11orf97, CACNB3, CACNG8, CALCA, CALR, CAMSAP3, CAPRIN2, CAV1, CBR4, CBX8, CCDC62, CCL5, CCNA2, CCND3, CCNG1, CD40, CD63, CD79B, CDON, CEP76, CFAP47, CHRNA9, CKAP5, CLEC18B, CPEB4, CREBRF, CTSZ, CXCL17, CYP26B1, DAGLA, DCTN2, DIPK1A, DNAI1, DNAJA3, DNAJC17, EIF4ENIF1, EIF4H, EIPR1, EMC10, FGFBP3, GATB, GBP3, GFRA1, GHR, GINS4, GK2, GLRA2, GNA12, GNRH1, GOT1, GPR42, GPSM2, GPX4, GRHL2, GRIA1, GRIA2, GRXCR2, H2AB1, H2AB3, HDAC2, HHEX, HHIP, HLA-DQA2, HLA-DRB5, HLX, HNRNPAB, HOXA5, HOXB9, HTR2B, HTR4, IDI2, IFI16, IFNA21, IFT172, IGFBP2, IL19, IL2RA, IL4, IMPACT, ING1, INS, IRX1, ITGA3, ITGAX, ITPRIP, IVL, JMJD8, KCNB1, KCNH1, KCNJ1, KEL, KIF15, KIF19, KLF3, KLHL25, KRT85, LAMTOR2, LGALS9, LITAF, LMNA, LMNB1, LMOD3, LOC102723407, LONP1, MAP1B, MAP2K3, MASTL, MBD5, MBP, MDM2, MEN1, MKKS, MLXIPL, MOV10, MPL, MT-CO1, MT1E, MTFR1, MTHFD1, MYO10, NALF1, NBL1, NDUFA3, NEDD9, NETO1, NF2, NFKB1, NFKBID, NIBAN2, NINJ1, NKX6-1, NLE1, NONO, NPM1, NSMF, NTRK1, NUDT14, OGFOD1, OGG1, OLA1, OPA1, OR1E2, OR4K13, OR6C75, OR6X1, ORMDL1, ORMDL3, P2RX1, P2RX6, PARVB, PAX2, PCCB, PCK1, PDIA3, PEAR1, PEBP1, PELO, PER2, PFKFB2, PFKL, PIAS1, PICALM, PIGO, PIK3R1, PIP4K2B, PIRT, PKD1, PKD2, PKMYT1, PLA2G3, PLA2G5, PLEKHM1, PML, PMM1, PMS1, POMC, POU4F2, PPP1R15B, PPP1R9B, PRF1, PRKAA1, PRKACG, PRKAG1, PRKCZ, PRKN, PRKX, PRPSAP1, PSEN1, PSMB7, PSMD10, PSMD2, PTK7, PTPN22, PTPN9, PTPRG, PYCARD, RAB11B, RAB24, RAB5A, RAC3, RAP1B, RAP1GAP, RB1, RBBP6, RBBP7, RC3H2, REEP2, REG3A, RGCC, RHOT1, RND1, RND2, RNF111, RNF144A, ROPN1L, RP1, RPAP2, RPL13, RPL24, RPL37, RPS21, RPS27, RUVBL1, S100A9, SACK1B, SCN10A, SCN2A, SCNN1D, SELENOS, SEMA7A, SENP1, SEPTIN4, SFRP4, SH3TC2, SHPRH, SIGLEC7, SIN3A, SIX4, SLC25A12, SLC25A34, SLC25A35, SLC29A3, SLC39A7, SLC6A17, SLC8A3, SMAD2, SMARCA5, SMR3A, SNAP23, SNX14, SOX2, SPG21, SPIRE2, SPP1, SPTAN1, SRCIN1, ST3GAL2, STAT2, STAT3, STEAP3, STOML2, TATDN1, TBX15, TBX21, TBX5, TCAP, TCF15, TFR2, TIPIN, TLR7, TMPRSS12, TNC, TNKS, TNKS2, TRA2B, TRARG1, TREM2, TRIM49B, TRPA1, TRPM2, TRPM7, TSC1, TUB, TUBB2B, TYMS, UBB, UCHL1, UCK2, USP28, USP48, UTP25, UXT, VDAC1, VIRMA, WASL, WDR11, WDR72, XCR1, ZC3H12D, ZCWPW1, ZDHHC22, ZKSCAN5, ZNF544, ZNF773, ZSCAN1, ZXDA

Column: mmc5.xlsx-h_all_v2022_1_Hs_symbols-Unnamed_536
Genes (335): ABHD5, ACOT6, ACOX1, ACOX2, ACTL6B, ACVR1B, ADAM9, AGO2, AHSP, AIFM1, ALDH18A1, ALS2, AMELX, ANGPT1, ANK3, AP1S2, AP5S1, ARG1, ARHGAP12, ATAT1, ATOH1, ATP5F1A, AXIN2, B2M, BAG5, BANF1, BHLHE22, BIRC6, BMP10, BRIP1, BSPRY, BTG1, CACNB4, CACNG7, CALB1, CAPRIN1, CAPZB, CASK, CASP9, CBFA2T3, CBY1, CCL8, CCR9, CD1D, CDC123, CHD6, CHMP1B, CHMP6, CILP, CLTB, COX5B, CPEB1, CPLANE2, CPNE1, CUL3, CYP4A22, DCTN2, DDA1, DEFB106B, DHX29, DKKL1, DRGX, DSTYK, DYNC1LI1, ECHDC3, EGLN1, EID1, EIF2AK4, ELFN1, ELOVL1, ELP2, ENPP5, ENPP7, ERO1B, EXOSC9, FASLG, FBXO22, FBXW7, FCHSD2, FFAR2, FGF23, FOXP3, FRMD7, FURIN, GAS6, GDF3, GGTA1, GHRHR, GJA3, GJB2, GK5, GLRB, GNAI1, GNRHR, GPAT3, GPC1, GPER1, GPR17, GPR21, GPX5, GRB10, GRIA2, GRIA3, GRWD1, GSK3A, GUCY2C, GUSB, GZMA, H2BC6, HAVCR2, HHIP, HIC1, HLA-DQB1, HLA-E, HMGB1, HNRNPU, HOXA7, HOXC4, HTR2C, HTR5A, ICA1, IFI27, IFNB1, IGF1, IGFBP3, IL15, IL20RA, IL6, IMPACT, ING2, INPP5D, ITGA5, ITGB1BP1, JAK1, KCNAB1, KCNC2, KCNIP4, KCNJ2, KCNJ4, KIF3B, KIR3DS1, KITLG, KLF15, KLHL12, KRT20, KRT86, L3MBTL1, LMNA, LRAT, LRP5, LYAR, LZTFL1, MAP2, MAP2K1, MAP2K5, MAP3K13, MAPK8, MAPK8IP1, MARCHF7, MCTS1, MFN2, MID1IP1, MLH1, MORF4L2, MRC1, MRM3, MT-CO2, MT1F, MTHFR, NANOS1, NCKAP1L, NDEL1, NDFIP1, NDUFA5, NEO1, NFRKB, NGF, NLRC5, NME8, NODAL, NOS3, NOX4, NR4A3, NSG1, NSL1, NTF3, NTRK2, OLA1, OPA1, OPN1SW, OPRM1, OR2A25, OR4K17, OR51E2, OR6C76, ORMDL3, OSTM1, OTUB1, P2RX7, P2RY12, PARN, PAX5, PCK2, PEF1, PELI2, PELP1, PF4, PFKM, PFN2, PIK3R2, PIN1, PINX1, PKD2, PKD2L1, PKHD1, PKP4, PLCG1, PLGRKT, PLPP3, POMC, POMT2, PPCS, PPIA, PPP1R9B, PPT1, PRKAA2, PRKAR1A, PRKCB, PRKN, PRKRA, PRL, PROX1, PRPSAP2, PSAP, PSMB8, PTAFR, PTPN11, PTPRJ, RAD54L, RAF1, RAPGEF1, RARA, RBBP6, RDX, RHOC, RHOH, RIMS2, RITA1, RPL15, RPL37, RPL37A, RPP21, RPS14, RPS29, RPS6KA4, RPS6KB1, RREB1, RUNX2, S100A10, SAC3D1, SCN2B, SCNN1A, SCNN1G, SCRT2, SCX, SDK2, SEC16B, SENP2, SENP3, SETD3, SF1, SGTA, SH3YL1, SIGLEC16, SIX1, SLC15A3, SLC25A24, SLC30A3, SLC35B4, SLC39A4, SLC47A1, SLC7A3, SLC9A1, SLC9A4, SMAD3, SMARCC1, SNAP25, SNX17, SOX9, SPATA22, SPATA6L, SPATA9, SPI1, SPTA1, SRI, STAT5B, SUDS3, TAOK1, TBK1, TCF3, TEK, TFPT, TFRC, TLR9, TMSB15B, TP53INP1, TREM1, TREM2, TRIL, TRUB2, TSC2, TSSK4, TUB, TUBA3C, TULP1, UBASH3A, UBE3A, UCN, ULK2, UMPS, UNC119B, UNC50, UQCRC1, UVSSA, VEGFD, VGF, VMAC, VPS35, WNT2, WNT4, WNT5B, ZC4H2, ZKSCAN4, ZNF385A, ZNF780A

Column: mmc5.xlsx-h_all_v2022_1_Hs_symbols-Unnamed_537
Genes (341): ABCC6, ACBD4, ACLY, ACTL6A, ADM2, APBA1, APOC1, APOE, ARHGAP4, ARHGEF6, ARNT2, ASAP1, ATG13, ATG5, ATP23, ATP2A1, ATP5MK, ATXN7L3, AURKAIP1, AXIN2, B4GALT1, BCAR3, BDH2, BLK, BRAF, BST1, C5, CACNA1H, CACNG1, CALB2, CALR, CASQ1, CAVIN1, CCDC22, CCND1, CD2, CD3D, CD44, CD9, CHD5, CIDEB, CKAP5, CLIP1, CLRN2, CNOT7, DCLK1, DEFB105B, DERL2, DISC1, DNAI2, DNAJC10, DNAJC2, DOT1L, DPF2, DRAM1, EDEM2, EGLN2, EIF2B4, EIF3E, EML6, EOMES, EQTN, ERRFI1, EXOC6, EXOSC10, FANCL, FLG, FOXR1, FRAS1, FSCN1, FURIN, FZD9, G6PC2, GCNT1, GFRA3, GHSR, GLS, GNAI2, GNAT3, GNL2, GOT1, GPD1, GPER1, GPR18, GPRC6A, GRIA1, GRIA3, GRIA4, GRIK5, GRK4, GRN, GRXCR1, GSK3B, GUCY2F, GZMB, H4C6, HDGFL2, HES6, HEXA, HIPK2, HIVEP1, HLA-DQB2, HLA-G, HMGB2, HOOK2, HOXA9, HOXC5, HRH4, HTR3A, HTR6, ICAM1, IFT56, IGFBP4, IKBKG, IL17A, IL20RB, IL2RG, IL6ST, ING5, INSM1, INTS1, IRS1, IRS2, JAK2, KALRN, KAZALD1, KCNE1, KCNJ3, KIT, KMT2A, KRT6C, KTN1, L3MBTL2, LAPTM4B, LATS1, LDHAL6B, LIME1, LINGO1, LMNB1, LPL, LRRC26, LTB4R2, MADD, MAFF, MAGOH, MAP2K3, MAP2K6, MAP3K12, MAP4, MAPK12, MAPK8, MED4, MGARP, MICAL3, MICU2, MIF, MLST8, MLX, MOV10L1, MRM1, MT-ND4, MT1G, MTHFR, NANOGP8, NCKAP5L, NEUROD1, NFATC4, NGDN, NKX3-1, NME2, NOS3, NOTCH1, NPFF, NPSR1, NPTN, NR1D1, NR1D2, NR4A2, NSMCE4A, NTF4, OFD1, OR1G1, OR4N5, OR6C70, OSBP, P2RY1, PA2G4, PAH, PARD6G, PAX2, PAX6, PCNA, PCSK6, PDCD1, PDE4B, PDPK1, PFN1, PGF, PHLDA2, PIK3C3, PIK3R1, PINK1, PIP4K2A, PKM, PLA2G1B, PLCG1, PLCG2, PLEKHM1, POLA1, PPP3CA, PRKAB1, PRKACA, PRKAR1B, PRKCB, PRKCD, PRKD1, PROP1, PRPF19, PRPH, PRRG4, PSEN1, PSG8, PSG9, PTCH1, PTEN, PTPRO, QKI, QRSL1, RAB15, RAD54B, RAP1GAP, RARA, RARB, RASAL3, RBM15, RBMX, REC114, RECQL5, RHBDD1, RHBDF2, RHOBTB1, RHOT2, RNF150, RPE65, RPL17, RPL32, RPL38, RPS4X, RPS7, RPUSD2, RUBCN, RUVBL1, RYK, RYR1, SACK1G, SAMTOR, SAP30BP, SASH3, SCARF1, SCN3A, SCNN1B, SCO1, SERINC5, SH3BGRL, SH3GLB1, SHISA7, SIN3A, SLC1A1, SLC27A6, SLC30A6, SLC34A1, SLC45A3, SLC7A5, SLFN14, SMAD4, SMARCD1, SNX12, SOX13, SOX15, SPA17, SPATA16, SPATA6, SPCS1, SPP1, SPTAN1, SPTBN5, SPTSSA, SPX, SQOR, SRCIN1, SRSF6, ST3GAL4, ST8SIA2, ST8SIA3, STAP1, STAT6, STIP1, SYDE1, SYF2, SYNJ1, TAAR5, TAFA3, TAS2R40, TBC1D10C, TCAIM, TCF21, TCTN1, TGFB1, TGFBR2, TMEM59L, TNFRSF11A, TNFSF11, TOLLIP, TOX, TRAPPC6B, TRIM54, TRIM67, TRPV4, TSPAN13, TULP4, UBE3A, UBQLN1, UBQLN2, UCHL1, UNC5A, UPP1, UQCRFS1, UVRAG, VIP, VPS41, VSIG10, WAC, WDR41, WNT3, ZBTB4, ZFP36, ZFYVE19, ZNF350, ZNF404, ZNF575, ZRANB3
